Paper: PMC6572146
Gene lists read by software from the paper's tables and supplementary files (Rummagene). Names were converted to human gene symbols, whatever the organism studied; row order is not kept.

Column: medicina-55-00191.nxml--Biomarker_Candidate
Caption: analysis revealed seven hub proteins, namely PDE9A, GNAO1, DUSP16, NTRK2, PGAM2, MAG, and TXLNA (**Table 2**)  A list of common biomarker candidates proposed for AD and IS in the present StudyHub proteinsPDE9AGNAO1DUSP16NTRK2PGAM2MAGTXLNATranscription FactorSPIBSMAD3SOX2
Genes (10): NTRK2 SOX2 PGAM2 PDE9A MAG DUSP16 GNAO1 TXLNA SMAD3 SPIB
